Source: Rummagene, which extracts columns of genes from supplementary tables. Genes are given as human symbols even where the study used another organism, and not in the table's order.

Genes (60): GNB3, GPR179, GOT1, GNRHR, GREB1L, GRAP, GOT2, GPD1L, GPD2, GNPTG, GNAI2, GNB1, GP1BA, GPC4, GNB5, GOSR2, GNAT1, GNE, GPR101, GNRH1, GNPNAT1, GREM2, GP9, GPR143, GRHL3, GNAI1, GPX4, GPC3, GPAA1, GPR88, GPX1, GMPPB, GPHN, GPC6, GNAS, GP6, GPD1, GNS, GNMT, GNB4, GORAB, GNAT2, GNAQ, GON7, GPI, GNPTAB, GNAI3, GPIHBP1, GPNMB, GNA11, GP1BB, GPSM2, GNAO1, GPRASP2, GNPAT, GPT2, GRHL2, GPR68, GNAL, GNB2
Column: 41525_2025_502_MOESM1_ESM.pdf-2895-ENSG00000144591; 41525_2025_502_MOESM1_ESM.pdf-2895-GMPPA

Genes (60): GRXCR1, GRN, GRIN2A, HAAO, GTF2E2, GUSB, GRIA1, GRIP1, GUF1, GTPBP3, GSDME, GSC, GTPBP2, H3-3A, GUCY2C, GRIN2B, HADH, GSTZ1, GYG1, GTF2H5, H1-4, GRID2, H3-3B, GYS1, HACE1, HACD1, GYS2, GYPA, GRM1, H4C9, GZF1, GRIN2D, GRIK2, GUCA1A, H6PD, GUCA1B, HABP2, GSX2, GSS, GRIA3, GRIA4, GRXCR2, GSR, GRK1, H4C5, GYPC, HAGH, GYPB, H4C11, GRM6, GUCY1A1, GUCY2D, GRIN1, H4C3, GRM7, HAL, GSN, HADHB, GRIA2, HADHA
Column: 41525_2025_502_MOESM1_ESM.pdf-2896-ENSG00000137106; 41525_2025_502_MOESM1_ESM.pdf-2896-GRHPR

Genes (60): HP, HMMR, HOXB1, HSCB, HR, HNF1B, HPS1, HNRNPA2B1, HNF1A, HSPA9, HOXB13, HNRNPA1, HRG, HSD3B2, HMGCS2, HSD17B4, HOXC13, HS6ST2, HOXA11, HPS6, HOXA1, HOXD13, HNRNPH2, HNRNPU, HSPB1, HMOX1, HNRNPK, HSD3B7, HRAS, HPS3, HSD11B1, HNMT, HPSE2, HPRT1, HOXA2, HPD, HS6ST1, HSD11B2, HOXD10, HPGD, HPCA, HOGA1, HSPD1, HSPB3, HPS4, HS2ST1, HNF4A, HRURF, HSPB8, HSD17B3, HSF2BP, HPS5, HPDL, HNRNPDL, HMX1, HS3ST6, HSF4, HOMER2, HSD17B10, HOXA13
Column: 41525_2025_502_MOESM1_ESM.pdf-3060-ENSG00000113161; 41525_2025_502_MOESM1_ESM.pdf-3060-HMGCR

Genes (57): HTT, IFITM3, ICAM1, IFT140, HUWE1, IGBP1, IGSF1, IGF1, ICOS, IFT43, IGF1R, IGFBP7, IDH3B, IFNGR1, IFT172, IBA57, IGSF3, IDH3A, IFNG, HYOU1, IARS2, IKBKB, IDUA, IGF2BP2, IFNAR2, IARS1, IGLL1, IFNL3, IGF2R, HTRA1, IFIH1, HTR2A, HTR1A, HYLS1, IFT122, IHH, HYDIN, IFNGR2, IFT57, IGFALS, IFT74, IDH2, IGHMBP2, IFT80, IGF2, ICAM4, IDS, IFT52, HYAL1, IFNAR1, IFITM5, HTRA2, IFNA1, IFT27, IER3IP1, IDH1, IFT81
Column: 41525_2025_502_MOESM1_ESM.pdf-3061-ENSG00000142798; 41525_2025_502_MOESM1_ESM.pdf-3061-HSPG2

Genes (60): IL6ST, IL21R, INSL3, IMPG1, IQCE, IL2RG, IL21, IKZF1, IL1RN, INF2, ILDR1, INTU, IKZF3, IL10RA, IL4R, IQSEC1, IL23R, IRAK4, INTS8, IL10, INVS, IL7, IL13, ING1, IL12B, IL18BP, IL12RB1, IL2RB, IL37, IMPDH2, INSR, IL1B, IL7R, IL6R, IREB2, IQSEC2, IMPDH1, IL17F, IL17RC, INPP5E, IMPA1, IL10RB, IL17RD, INPP5K, INPPL1, IQCB1, IL17RA, IL36RN, IKZF5, INAVA, IL11RA, IPO8, IL6, IL31RA, IL2RA, IMPG2, IL1RAPL1, INS, IRAK3, INTS1
Column: 41525_2025_502_MOESM1_ESM.pdf-3062-ENSG00000269335; 41525_2025_502_MOESM1_ESM.pdf-3062-IKBKG

Genes (60): KAT6B, ITGB6, JAK3, ITGA6, ITGB4, ITCH, ITPR2, JAGN1, ITGA2B, JPH3, JAK2, KANK2, IRF9, KANSL1, IRS4, JPH2, IRF2BP2, IVD, IRS1, JAM2, IRF8, ISCU, IRF7, ITGB3, ITGB2, KANK1, IRF5, JPH1, IRF2BPL, ISCA2, ITGA7, KATNB1, ITK, ITPR1, IRS2, JUP, JAG2, KAT5, JAM3, KBTBD13, JAK1, ITGA3, ISCA1, KARS1, IRX5, KAT8, ITM2B, ITGA8, IRGM, IRF4, JAG1, ITPR3, KATNIP, ISG15, ITPA, IRF6, KAT6A, IVNS1ABP, IYD, IRF3
Column: 41525_2025_502_MOESM1_ESM.pdf-3063-ENSG00000125347; 41525_2025_502_MOESM1_ESM.pdf-3063-IRF1

Genes (60): KIF7, KLHL24, KIF15, KISS1, KMT2A, KIF23, KIFBP, KLF1, KIF4A, KLKB1, KLHL41, KLHL3, KIT, KMT2E, KIR3DL1, KIDINS220, KISS1R, KLF11, KLHDC8B, KLLN, KRT1, KIF1C, KLHL15, KREMEN1, KIF22, KIF1B, KLF6, KIAA1549, KMT2D, KIF1A, KLHL7, KMT2C, KLK4, KLHL40, KIF12, KNSTRN, KIZ, KL, KRIT1, KIF11, KRAS, KLC2, KMT5B, KIF5A, KIF3B, KIF21A, KIF2A, KLHL10, KNL1, KIF14, KIRREL1, KRT12, KITLG, KIF20A, KLK1, KIF5C, KNG1, KRT10, KMT2B, KPTN
Column: 41525_2025_502_MOESM1_ESM.pdf-3159-ENSG00000138688; 41525_2025_502_MOESM1_ESM.pdf-3159-KIAA1109

Genes (60): LDHD, KRT16, KYNU, LBX1, LARP7, KRT86, LCAT, KRT71, KRT75, KRT4, LAMA1, KRT25, L2HGDH, KRT2, KRT8, LCA5, KRT5, LARS1, KRT74, KRT6B, LAMC2, LDHA, LAMC3, LARGE1, LAMB1, LARS2, KRT17, LAT, LAS1L, LCK, LEF1, LAMA3, LCP2, KRT6C, LDB3, LCT, KY, L1CAM, KRT3, LAMA2, LACC1, LDLRAP1, KRT14, KRT83, LAMTOR2, KRT9, KRT18, LAMB2, LAMA4, LBR, KRT81, LEMD2, LDLR, LEMD3, LAMP2, LDHB, KRT85, LAGE3, KRT6A, LAMB3
Column: 41525_2025_502_MOESM1_ESM.pdf-3160-ENSG00000171401; 41525_2025_502_MOESM1_ESM.pdf-3160-KRT13

Genes (60): LOX, LMF1, LMO1, LPIN1, LPAR6, LINGO1, LIMS2, LMO2, LHB, LIAS, LIPA, LMNB1, LMOD2, LGALS2, LIM2, LMOD1, LGI1, LOXL1, LIPH, LFNG, LOXHD1, LMNB2, LMAN2L, LMX1A, LPP, LNPK, LIPE, LPA, LIG1, CIROP, LORICRIN, LMX1B, LONP1, LPL, LIPN, LMAN1, LIPT1, LIPT2, LOXL3, LGR4, LMOD3, LIMA1, LPIN2, LHX4, LMBR1, LIPC, LIG3, LIFR, LIG4, LMBRD2, LMNA, LEPR, LGI3, LHCGR, LHX3, LINS1, LMBRD1, LGI4, LITAF, LHFPL5
Column: 41525_2025_502_MOESM1_ESM.pdf-3161-ENSG00000174697; 41525_2025_502_MOESM1_ESM.pdf-3161-LEP

Genes (60): MCOLN1, MC3R, MAP3K20, MAPK8IP3, MARK3, MDH2, MAPKAPK3, MCPH1, MCM10, MCM6, MASP1, MAPK1, MAPT, MAP2K1, MAPKAPK5, MBD5, MAPKBP1, MARS2, MCM8, MAP3K8, MARVELD2, MATR3, MCC, MECOM, MCM9, MCM2, MDFIC, MBD4, MCCC1, MECP2, MDM4, MAX, MARCHF6, MATN3, MCEE, MAT1A, MCM5, MCIDAS, MASP2, MCFD2, MBOAT7, MCCC2, MDH1, MBL2, MCM4, MAP3K1, MC1R, MAPRE2, MAP1B, MC2R, MARS1, MAP3K7, MAPK8IP1, MCM3AP, MBTPS1, MC4R, MDM2, MAST1, MAP2K2, MBTPS2
Column: 41525_2025_502_MOESM1_ESM.pdf-3337-ENSG00000189221; 41525_2025_502_MOESM1_ESM.pdf-3337-MAOA

Genes (60): MFN2, MFSD2A, MID1, MGME1, MLYCD, MEN1, MIPEP, MEOX1, METTL23, MITF, MKRN3, MEIS2, MLH3, MERTK, MFRP, MLH1, MED23, MFAP5, MLC1, MLLT10, MIA3, MICOS13, MED12L, MINPP1, MESD, MED13, MGAT2, MEF2C, MKS1, MEGF10, MED12, MED25, MET, METTL5, MMAA, MFSD8, MEGF8, MIP, MEIOB, MICU1, MIEF2, MID2, MIF, MGP, MEF2A, METTL13, MMADHC, MED17, MFF, MMACHC, MED13L, MED27, MESP2, MMAB, MKKS, MEI1, MLPH, MFHAS1, MEFV, MIB1
Column: 41525_2025_502_MOESM1_ESM.pdf-3338-ENSG00000116353; 41525_2025_502_MOESM1_ESM.pdf-3338-MECR

Genes (60): MVP, MUC5B, MSR1, MYLK2, MYH11, MTHFS, MTHFD1, MSRB3, MYH10, MYMX, MSTN, MYMK, MYL11, MTRFR, MUC7, MYLK, MYBPC1, MTO1, MSX1, MSX2, MTOR, MTMR14, MYD88, MSTO1, MYB, MTTP, MTFMT, MTR, MYH7, MYH8, MYC, MVD, MYH14, MTPAP, MYH2, MYL4, MYL9, MTNR1B, MYH6, MUC1, MTAP, MTMR2, MUSK, MTHFR, MUTYH, MTM1, MYL2, MYH3, MXI1, MYF5, MYCN, MST1R, MYL1, MTX2, MYO15A, MVK, MYL3, MYBPC3, MTRR, MYH9
Column: 41525_2025_502_MOESM1_ESM.pdf-3502-ENSG00000147065; 41525_2025_502_MOESM1_ESM.pdf-3502-MSN

Genes (60): MYO3A, NAGA, NAA15, MYT1, MYO7A, NAA20, NADK2, MYO1E, NBAS, MYO5B, MYORG, NCF2, MYOC, MYRF, MYOZ2, NAA10, NADSYN1, NCR3, NDUFA1, MYOT, NDST1, MYPN, NBEA, NCDN, MYO6, NCAPD2, NCKAP1L, NACC1, NAXD, NAT2, NARS1, MYOF, NDP, MYOCD, NCAPG2, NCSTN, NCF4, NBEAL2, MYO9B, NCAPD3, NBN, NANS, NDRG1, NCAPH, NDNF, NAGS, NARS2, MYO9A, MYSM1, NCF1, NDE1, ASPNAT, MYT1L, NAGLU, NANOS1, NALCN, MYOD1, NAXE, MYO1H, MYO5A
Column: 41525_2025_502_MOESM1_ESM.pdf-3503-ENSG00000133454; 41525_2025_502_MOESM1_ESM.pdf-3503-MYO18B

Genes (60): NF1, NFE2L2, NFIB, NDUFV1, NDUFA8, NECAP1, NDUFB3, NDUFB10, NF2, NFIA, NFKB2, NDUFAF8, NDUFA2, NDUFS4, NDUFAF5, NEXN, NEDD4L, NEK2, NDUFA6, NDUFAF3, NDUFS3, NEMF, NDUFV2, NDUFS7, NEK8, NEFL, NEK10, NEFH, NEU1, NDUFA9, NFIX, NEUROD1, NECTIN4, NDUFA11, NDUFS8, NFKB1, NEUROD2, NFASC, NDUFAF6, NDUFB9, NEK9, NDUFAF4, NDUFB11, NDUFS1, NEB, NDUFS2, NEXMIF, NDUFS6, NDUFA12, RMP64, NDUFAF1, NECTIN1, NFKBIA, NDUFA13, NDUFB8, NEK1, NDUFAF2, NDUFC2, NEUROG3, COXFA4
Column: 41525_2025_502_MOESM1_ESM.pdf-3504-ENSG00000130414; 41525_2025_502_MOESM1_ESM.pdf-3504-NDUFA10

Genes (60): OXCT1, OPN1LW, OGDH, OTUD5, OVOL2, OSMR, OSGEP, P4HTM, OPTN, ORC4, P4HB, NYX, PABPN1, OPN1SW, ODAD3, OSTM1, ORC1, PACS1, ORAI1, OCA2, OPA1, OTOG, OLR1, OTX2, OTUD6B, PACS2, OTOF, ORC6, ODAD2, OCRL, P3H1, OAT, OAS1, ODC1, ODAPH, OR2J3, OPN1MW, OPA3, P2RY12, P4HA2, OGDHL, OGT, P3H2, PADI3, OTULIN, P2RX2, OBSL1, OTOGL, ODAD4, OFD1, OPCML, ODAD1, OTC, OCLN, OXR1, OPHN1, OTOA, OSBPL2, OPLAH, OGG1
Column: 41525_2025_502_MOESM1_ESM.pdf-3822-ENSG00000167693; 41525_2025_502_MOESM1_ESM.pdf-3822-NXN

Genes (60): PAX9, PDE6B, PAPSS2, PALLD, PAFAH1B1, PAX6, PCNT, PARS2, PCDH15, PAX7, PCSK1, PCK1, PDE11A, PAX8, PDE2A, PCBD1, PDCD10, PCK2, PCARE, PDCD1, PDE3A, PAH, PAK3, PCYT1A, PBX1, PAK1, PARK7, PDE10A, PCYT2, PDE6D, PAX4, PCNA, PAX2, PDE6A, PCCA, PAICS, PAX3, PANX1, PCGF2, PAM16, PCDH12, PCDH19, PCDHGC4, PAPPA2, PAX1, PDE1C, PALB2, PDE6C, PBRM1, PANK2, PCSK9, PARN, PANK4, PAX5, PAK2, PATL2, PDE4D, PCLO, PC, PCCB
Column: 41525_2025_502_MOESM1_ESM.pdf-3823-ENSG00000276747; 41525_2025_502_MOESM1_ESM.pdf-3823-PADI6

Genes (60): PLA2G5, PIGC, PIDD1, PIGH, PIK3R5, PIGB, PITX2, PHYH, PIGV, PHOX2B, PIGF, PIGY, PIGP, PHKB, PKDCC, PKD1, PLA2G2A, PIK3R1, PICALM, PLA2G4A, PIBF1, PITRM1, PIGA, PIEZO1, PIP5K1C, PHYKPL, PKP2, PIK3CA, PIGS, PIEZO2, PIGT, PIK3R2, PJVK, PINK1, PIGK, PIGQ, PITPNM3, PHKA2, PIK3C2A, PKLR, PKD2, PIGN, PIK3CG, PIK3CD, PKD1L1, PISD, PI4KA, PIGM, PKHD1, PITX1, PIKFYVE, PHKG2, PIGL, PIGO, PIGG, PIGW, PIGU, PKP1, PHOX2A, PITX3
Column: 41525_2025_502_MOESM1_ESM.pdf-4021-ENSG00000067177; 41525_2025_502_MOESM1_ESM.pdf-4021-PHKA1

Genes (60): PTPN1, PSPH, PTEN, PTPN11, QRICH1, PYROXD1, PTGDR, PSTPIP1, PTPRO, PTS, PTF1A, PSMC3IP, PTGER2, PTDSS1, QDPR, PUS7, PTPRC, PSMG2, PSMB9, PSAP, PSEN2, PTCH2, PYGL, PTCD3, PTPRF, PTCHD1, PSAT1, PSMB8, PTRH2, PTPRJ, PTPN14, PTHLH, PTPRQ, PSMD12, PTH1R, QARS1, PXDN, PSMB4, PTH, PRUNE1, PSENEN, PUM1, PYGM, PTPN12, PRSS56, PURA, PYCR1, PTCH1, PRX, PUS1, PSMC3, PTPN22, PTPN23, PUS3, PSMB10, PSEN1, PYCR2, PSMA6, PTGIS, PUF60
Column: 41525_2025_502_MOESM1_ESM.pdf-4560-ENSG00000275896; 41525_2025_502_MOESM1_ESM.pdf-4560-PRSS2

Genes (60): RAB39B, RBM10, RBM20, RAB7A, RAD50, RALA, RAX, RAD51C, RAB33B, RAPGEF2, RAD54B, RASA1, RB1, RACGAP1, RAC2, RBL2, QRSL1, RBCK1, RBPJ, RBP4, RAB3GAP1, RAC3, RAPSN, RAD21, RANBP2, RARS1, RALGAPA1, RB1CC1, RC3H1, RASGRP2, RAD54L, RAG2, RABL3, RARB, RAP1GDS1, RBMX, RBBP8, RAB11B, RAB27A, RAD51D, RAD51, RAB18, RBM8A, RARA, RAF1, RBM12, RAX2, RASGRP1, RAB3GAP2, RCBTB1, RAB5IF, RAB23, RARS2, RAB28, RAG1, RAI1, RBP3, RAC1, RBM28, RBM15
Column: 41525_2025_502_MOESM1_ESM.pdf-4561-ENSG00000129646; 41525_2025_502_MOESM1_ESM.pdf-4561-QRICH2

Genes (60): RHO, RELN, RDX, RIPOR2, RNASEH1, RNASEH2B, RIN2, RIPPLY2, REEP1, RFT1, RHBDF2, RFWD3, RNASEH2A, REEP2, REPS1, REL, REEP6, RINT1, RLIM, RHAG, RIPK4, RETREG1, RILPL1, REN, RGS5, RDH12, RECQL4, RGR, RIPK1, RHOH, RIT1, RNASET2, RFXANK, RNASEL, RETN, RHCE, RELT, RLBP1, RIC1, RMND1, RET, REST, RIMS2, RHD, RFX5, RERE, RFX6, RHOBTB2, RFC1, RGS9, RDH5, RFXAP, RIMS1, RELA, RGS9BP, RHOA, RELB, RDH11, REC114, RNASEH2C
Column: 41525_2025_502_MOESM1_ESM.pdf-4562-ENSG00000198570; 41525_2025_502_MOESM1_ESM.pdf-4562-RD3

Genes (60): RNF213, RPS23, RPA1, RPL10, RPS6KA3, RP1L1, RPL35, RPGR, RPS10, RNPC3, RP9, RNF139, RPL18, RPGRIP1, RNF43, RPS28, RPS7, RPL26, RPS27, RPL11, ROBO1, RPE65, RPGRIP1L, ROBO4, RP1, RPL13, RORA, ROR1, RPS19, RPL15, ROBO3, RPIA, RNF220, RNF125, RPL5, RNF170, RPS26, RNF13, RNF212, RORC, ROBO2, RNF168, RPL21, RP2, RPL3L, RPL10L, RPS14, ROR2, RPS24, RNF216, RPL27, RORB, ROM1, RPL35A, RNF2, RPS29, RNF6, RPS17, RPS15A, ROGDI
Column: 41525_2025_502_MOESM1_ESM.pdf-4563-ENSG00000125352; 41525_2025_502_MOESM1_ESM.pdf-4563-RNF113A

Genes (60): SIK1, SKI, SIL1, SLC10A1, SHOC2, SGO1, SIK3, SH2D1A, SIAH1, SGCG, SETD5, SIX5, SIX3, SH3KBP1, SIM1, SF3B2, SLC10A2, SFRP4, SIAE, SGSH, SHANK3, SHROOM4, SETX, SGCD, SHMT2, SHQ1, SHANK1, SH3GL1, SFXN4, SHOC1, SGCB, SLC10A7, SIX1, SGCE, SIN3A, SIGMAR1, SHANK2, SKIC2, SI, SFTPA1, SHH, SIPA1L3, SFTPA2, SH3PXD2B, SETD2, SGCA, SHOX, SH3BP2, SH2B3, SF3B4, SETD1B, SGMS2, SHPK, SFTPB, SLC11A1, SH3TC2, SGPL1, SFTPC, SF3B1, SIX6
Column: 41525_2025_502_MOESM1_ESM.pdf-4885-ENSG00000099381; 41525_2025_502_MOESM1_ESM.pdf-4885-SETD1A

Genes (60): SLC16A12, SLC2A1, SLC1A3, SLC26A4, SLC13A3, SLC22A12, SLC25A38, SLC67A1, SLC18A2, SLC25A42, SLC25A15, SLC25A1, SLC20A2, SLC28A1, SLC1A1, SLC13A5, SLC25A4, SLC25A13, SLC17A9, SLC25A19, SLC16A2, SLC12A6, SLC16A1, SLC14A1, SLC27A4, SLC19A3, SLC25A12, SLC22A4, SLC12A2, SLC25A46, SLC25A20, SLC25A32, SLC1A2, SLC26A2, SLC19A1, SLC19A2, SLC18A3, SLC25A21, SLC25A3, SLC12A1, SLC12A3, SLC24A5, SLC25A24, SLC26A8, SLC25A10, SLC17A5, SLC17A8, SLC29A3, SLC17A3, SLC22A5, SLC25A11, SLC25A22, SLC12A5, SLC26A3, SLC26A5, SLC1A4, SLC24A4, SLC26A1, SLC25A26, SLC24A1
Column: 41525_2025_502_MOESM1_ESM.pdf-4886-ENSG00000110911; 41525_2025_502_MOESM1_ESM.pdf-4886-SLC11A2

Genes (60): SLC45A1, SLC35A2, SLC44A1, SLC34A3, SLC5A1, SLC6A1, SLC38A8, SLC6A8, SLC39A8, SLC52A3, SLC7A14, SLC35A1, SLC30A2, SLC30A10, SLC51A, SLC34A2, SLC39A4, SLC39A7, SLC45A2, SLC39A13, SLC35C1, SLC4A1, SLC52A1, SLC7A7, SLC33A1, SLC5A2, SLC37A4, SLC6A6, SLC35A3, SLC6A20, SLC34A1, SLC51B, SLC30A8, SLC46A1, SLC6A2, SLC6A4, SLC38A3, SLC39A5, SLC5A7, SLC30A9, SLC4A4, SLC40A1, SLC4A11, SLC5A6, SLC6A17, SLC5A5, SLC35D1, SLC6A5, SLC44A4, SLC52A2, SLC2A9, SLC7A6OS, SLC41A1, SLC6A3, SLC39A14, SLC2A2, SLC36A2, SLC6A9, SLC3A1, SLC6A19
Column: 41525_2025_502_MOESM1_ESM.pdf-4887-ENSG00000197496; 41525_2025_502_MOESM1_ESM.pdf-4887-SLC2A10

Genes (60): SMO, SMCHD1, SNTA1, SNRPN, SMPX, SMAD4, SMOC2, SNAP25, SMARCA2, SMAD6, SMN1, SLC9A9, SLCO2A1, SMC3, SMARCAD1, SMG8, SLITRK1, SNX14, SLC9A3, SMAD3, SMOC1, SNRNP200, SMARCD1, SNAP29, SLC9A1, SMARCB1, NHERF1, SLCO1B3, SMC1A, SOCS1, SLX4, SMIM1, SLC9A6, SLCO1B1, SNRPE, SMAD2, SMARCD2, SLC9A7, SMPD1, SNCB, SMPD4, SLURP1, SMAD9, SLITRK6, SNRPB, SMAD7, SOD1, SMN2, SMARCE1, SLFN14, SMARCC2, SMARCA4, SMARCAL1, SMS, SOBP, SNAI2, SNIP1, SNCA, SNX10, SMG9
Column: 41525_2025_502_MOESM1_ESM.pdf-4888-ENSG00000021488; 41525_2025_502_MOESM1_ESM.pdf-4888-SLC7A9

Genes (60): SPINT2, SPPL2A, SOX5, SPEN, SPG11, SPEF2, SPAST, SPTB, AFG2B, SOX2, SOX10, SPRED1, SPATA16, SPI1, SPTAN1, AFG2A, SPAG17, SOST, SOX6, SPATA7, SOS1, SON, SPINK1, SOX18, SPAG1, SPARC, SOHLH1, SPECC1L, SPTBN1, SPTLC2, SORT1, SPG7, SOX4, SORD, SPINK2, SP7, SPART, SPRED2, SPRTN, SP110, SPTBN2, SPTA1, SPOP, SPEG, SOX11, SOD3, SPR, SOX9, SPRY2, SQOR, SOS2, SOX3, SPIDR, SPTLC1, SPNS2, SPINK5, SPRY4, SPTBN4, SPG21, SOX17
Column: 41525_2025_502_MOESM1_ESM.pdf-4889-ENSG00000112096; 41525_2025_502_MOESM1_ESM.pdf-4889-SOD2

Genes (59): SYNE4, SYT1, TACR3, TACSTD2, TBC1D2B, SYK, TARS2, TALDO1, SYCP3, TBC1D8B, TBC1D4, TANGO2, SUPT16H, SYN2, TAL1, TAB2, TAS2R38, SURF1, SYCP2, TBC1D24, SUZ12, TAP2, TAOK1, TAFAZZIN, TASP1, SYNGAP1, TAL2, TARDBP, TAF4B, TAP1, TACO1, TAC3, SYN1, TBC1D20, SUOX, SYT14, SYNJ1, TAF8, TAF15, SZT2, TANC2, TAF2, TAT, SVBP, SYNE1, TAF6, SVIL, TAPBP, SYCE1, TAS2R16, TAF13, TARS1, SYP, SYT2, SUN5, TBC1D23, TAF1, SYNE2, TAPT1
Column: 41525_2025_502_MOESM1_ESM.pdf-5085-ENSG00000177688

Genes (60): TAOK1, SURF1, SYNE2, SYNE1, SYT14, TAF1, SVBP, TAL2, TAT, TARS1, TAL1, TACSTD2, TBC1D7, SYNJ1, TBC1D8B, TAFAZZIN, SYT1, TBC1D23, TAS2R16, SZT2, TAF13, SVIL, TAB2, SYCP2, TACO1, SYNE4, TAS2R38, SYCP3, SUOX, TAF4B, TAC3, SYT2, TAPT1, TARS2, SYCE1, TALDO1, TBC1D2B, TAPBP, SYN2, SYN1, SUN5, SUPT16H, TAF8, TBC1D24, SUZ12, TBC1D20, SYK, TAP2, TANC2, TAF15, TAF2, SYP, SYNGAP1, TBC1D4, TACR3, TARDBP, TANGO2, TASP1, TAP1, TAF6
Column: 41525_2025_502_MOESM1_ESM.pdf-5085-SUMO4

Genes (60): TGIF1, THUMPD1, TLR2, THBS2, THSD1, TFRC, TEX15, TFE3, TLR5, TGFBI, TJP2, TIMELESS, TGFBR2, THSD4, THRA, TFAP2B, TLR3, TIE1, TGFB1, TLR4, TIAM1, TGM5, TGFB3, TIMM22, TICAM1, TFAM, THRB, TF, TKT, TGFBR1, TIA1, THBD, TIMM50, TLCD3B, TG, TK2, TGDS, TIRAP, TKFC, TH, TLK2, THOC2, TLL1, TGM3, TGM6, THG1L, TINF2, TIMMDC1, TFAP2A, TGFB2, TGM1, TIMP3, TLR1, THPO, TLE6, TFR2, TIMM8A, THAP1, THOC6, TFG
Column: 41525_2025_502_MOESM1_ESM.pdf-5233-ENSG00000121101; 41525_2025_502_MOESM1_ESM.pdf-5233-TEX14

Genes (60): TNF, TLR8, TMEM127, TNC, TMEM218, TMEM43, TMEM237, TMEM63C, TNNI3, TNNI3K, TMEM67, TMEM63A, TMC8, TNFRSF10B, TNPO2, TMEM38B, TNFSF4, TNFRSF1A, TMEM53, TMEM216, LYSET, TMPRSS6, TMEM70, TMEM231, TNFAIP3, TMC6, TMTC3, TMPRSS15, TMIE, TMEM165, TNFSF11, TMEM126A, TMEM132E, TNNT2, TMEM94, TNFRSF13B, TMCO1, TMPRSS3, TMEM260, TMEM138, TMEM126B, TMEM107, TMLHE, TMEM106B, TNIK, TNFRSF11B, TMC1, TNNT3, TMEM222, TMEM240, TMEM98, TNNC1, TM4SF20, TNFRSF13C, VMA12, TMX2, TNNT1, TNFRSF4, TNFRSF11A, TNNI2
Column: 41525_2025_502_MOESM1_ESM.pdf-5234-ENSG00000196664; 41525_2025_502_MOESM1_ESM.pdf-5234-TLR7

Genes (59): TOP3A, TNR, TPP2, TPCN2, TPO, TONSL, TRIM32, TPK1, TRIM44, TRH, TPRN, TRAPPC11, TNXB, TP63, TRIM8, TRAPPC2, TRIM37, TREH, TRAPPC2L, TRAPPC4, TRAF3, TPM2, TRAF7, TREM2, TRAPPC6B, TPMT, TREX1, TRHR, TP73, IFT54, TOP2A, TRAIP, TPH2, TRAPPC9, TPP1, TOP2B, TOGARAM1, TRAK1, TOPORS, TRAPPC14, TOE1, TRAF3IP2, TOR1A, TPI1, TPM1, TPRKB, TRIM71, TOR1AIP1, TRDN, TP53RK, TNRC6B, TP53, TOP1, TRIM36, TOM1, TRAPPC12, TRIM2, TNRC6A, TPM3
Column: 41525_2025_502_MOESM1_ESM.pdf-5235-ENSG00000064419

Genes (60): TRIM37, TOP2A, TRAIP, TRIM2, TOR1AIP1, TP53RK, TRAPPC6B, TNRC6B, TRAPPC4, TREX1, TPP2, TPO, TPMT, TOE1, TPRN, TP63, TRHR, TRIM32, TONSL, TRAPPC12, TPK1, TRAPPC9, TRAK1, TRAF7, TOR1A, TPM3, TRAPPC14, TPM2, TPM1, TRH, TRDN, TOP1, TRIM8, TPRKB, TRAF3IP2, TRAF3, IFT54, TOP2B, TP73, TRAPPC2L, TNRC6A, NCOR2, TP53, TRIM71, TPI1, TRAPPC11, TOGARAM1, TOM1, TNXB, TRIM36, TOPORS, TOP3A, TREM2, TRIM44, TPP1, TPCN2, TRAPPC2, TPH2, TREH, TNR
Column: 41525_2025_502_MOESM1_ESM.pdf-5235-TNPO3

Genes (60): TRPV3, TSGA10, IFT56, TUBA4A, TUBA1A, SKIC3, TRPC3, TRPV6, TRPM6, TRIT1, TRPS1, TRMT1, TSR2, TTPA, TRPM1, TRIP4, TSEN15, TRMT10C, TUB, TSPYL1, TUBA3D, TTBK2, TTR, TSEN2, TRPV4, TSPAN7, TSPAN12, TTC21A, TRPA1, TRMT5, TRPM4, TRNT1, TSHR, TTC29, TSPEAR, TSC1, TTC12, TTC19, TRRAP, TSEN34, TSHZ1, TRIP13, TRMT10A, TTI2, TTC5, TSHB, TTC7A, TRIOBP, TRIP12, TSEN54, TRMU, TTN, TRPC6, TSC2, TRPM7, TSFM, TTLL5, TTC8, TTC21B, TRIP11
Column: 41525_2025_502_MOESM1_ESM.pdf-5236-ENSG00000038382; 41525_2025_502_MOESM1_ESM.pdf-5236-TRIO

Genes (60): TUSC3, UBQLN2, TXNRD2, UBA5, TUBB1, TYROBP, TUBB6, TUBGCP6, TWIST1, UBR1, UBE4A, UMOD, UBA2, UMPS, TUBGCP4, TUFM, UBE3A, TYMP, TYRP1, TXNL4A, TUBB4B, UBE2T, TULP1, UFC1, TUBB2B, TXNDC15, TUBB4A, UBTF, TUBB2A, UGDH, UCP2, UBE3B, UNC80, TULP3, UFSP2, TYR, TUBB3, UCHL1, UNC119, UNC45B, UNC45A, TWNK, UFM1, UGT2B17, TXN2, UBIAD1, TYK2, UGT1A1, UBAP1, TUBG1, UBR7, TUBB, TUBGCP2, UNC13D, UCP3, UBE2A, UBA1, UGP2, TWIST2, TUBB8
Column: 41525_2025_502_MOESM1_ESM.pdf-5237-ENSG00000183785; 41525_2025_502_MOESM1_ESM.pdf-5237-TUBA8

Genes (60): VPS37A, VCP, VPS11, USP9X, UQCRC2, VARS2, UROD, USP8, UNG, VEGFA, VAPB, UPB1, VIM, UROC1, VPS13A, UQCC3, VPS13B, USP9Y, USP53, USH1C, VNN1, UQCRQ, VCL, VPS33A, UPF3B, VANGL2, VAX1, VAMP1, VPS33B, USB1, USP7, VPS13C, UQCRFS1, VANGL1, VEGFC, VIPAS39, UQCC2, USP27X, VDR, UQCRC1, USH2A, VCAN, UROS, VAMP2, VKORC1, VMA21, USP18, VPS35, UVSSA, VAC14, USH1G, UQCRB, VHL, VPS16, USF1, VPS35L, VARS1, USP45, VLDLR, VPS13D
Column: 41525_2025_502_MOESM1_ESM.pdf-5238-ENSG00000110057; 41525_2025_502_MOESM1_ESM.pdf-5238-UNC93B1

Genes (60): WNT10A, WAC, WARS2, WNT3, WIPF1, WDR1, VPS53, VWA3B, VPS45, WEE2, VPS50, VSX2, WDR45, WNT5A, WASHC5, WBP2, WIPI2, WBP11, WDR37, WRAP53, WAS, WRN, WHRN, WNT4, WNT1, WLS, WNT7A, XBP1, WDR72, WDPCP, WDR26, XDH, WDR19, WDR36, VPS4A, WNT2B, WDR45B, VWA1, WWC1, WDR35, WDR62, WNK4, VPS51, VSX1, WDR4, WT1, WASF1, VRK1, WNK1, WARS1, WFS1, VWF, XG, WDR11, WNT10B, WWOX, WDR73, WDFY3, WDR81, WASHC4
Column: 41525_2025_502_MOESM1_ESM.pdf-5239-ENSG00000006715; 41525_2025_502_MOESM1_ESM.pdf-5239-VPS41

Genes (60): YARS2, ZBTB18, ZMYND15, ZMYM2, YWHAG, ZBTB20, ZEB1, XRCC3, ZBTB11, ZMYND11, ZBTB7A, ZC4H2, XPA, XRCC2, YY1, ZMIZ1, XRCC1, ZDHHC15, ZFYVE27, XK, ZNF142, ZBTB16, ZBTB24, ZCCHC8, XPNPEP2, ZFHX2, ZIC3, YY1AP1, YEATS2, ZFYVE26, YIF1B, XYLT1, YAP1, YME1L1, ZFHX3, ZC3H14, XPNPEP3, ZEB2, ZIC1, ZNF148, XRCC4, ZFYVE19, XPR1, XPC, YIPF5, XYLT2, ZFP57, YRDC, ZAP70, ZMPSTE24, ZFAT, ZDHHC9, ZNF292, ZNF141, ZFHX4, ZBTB42, ZFPM2, ZIC2, YARS1, ZMYND10
Column: 41525_2025_502_MOESM1_ESM.pdf-5240-ENSG00000101966; 41525_2025_502_MOESM1_ESM.pdf-5240-XIAP

Genes (23): ZNF408, ZNF699, ZP2, ZNF750, ZNF423, ZNF513, ZP1, ZPR1, ZNF687, ZNFX1, ZNF644, ZSWIM7, ZNF526, ZSWIM6, ZNF711, ZNF462, ZNF341, ZNF365, ZPBP, ZNF407, ZP3, ZNHIT3, ZNF469
Column: 41525_2025_502_MOESM1_ESM.pdf-5241-ENSG00000198026; 41525_2025_502_MOESM1_ESM.pdf-5241-ZNF335

Paper: PMC12120114 (part 2 of 2)
